Paper: PMC10245980 (part 1 of 2)
Gene lists read by software from the paper's tables and supplementary files (Rummagene). Names were converted to human gene symbols, whatever the organism studied; row order is not kept.

Column: media-2.xlsx-Stim-Ind-Gene_human
Caption: single-cell level. We tested two senescence scoring methods44,45 and ten senescence-signature (SenSig) gene lists44,46–49 (**Extended Data File 2**)
Genes (1298): ABCA13, ABCB1, ABCF3, ABHD13, ABHD6, ABRAXAS1, ACAD10, ACAD8, ACADVL, ACBD7, ACER2, ACOT2, ACP6, ACRV1, ACSM4, ACTR5, ADAM28, ADCY10, ADCY3, ADCY6, ADGRA2, ADGRE5, ADGRV1, ADH5, ADIPOR1, ADPGK, ADTRP, AGAP9, AGPAT1, AGPAT3, AHCYL2, AK1, AKAP10, AKAP5, AKIRIN1, AKR1B1, ALAS1, ALG10, ALKBH6, ALKBH8, ALOX15B, AMBRA1, AMN1, AMOTL2, AMPD3, AMPH, ANAPC4, ANGEL2, ANGPTL4, ANKRD28, ANKRD42, ANKRD50, ANO10, ANXA2R, AOC2, AP1S1, APBA3, APCDD1, APLP1, APLP2, APMAP, APOC1, AR, ARF3, ARF5, ARFGAP2, ARFGEF3, ARFRP1, ARHGAP17, ARHGAP32, ARHGAP33, ARHGAP35, ARHGAP42, ARHGDIG, ARHGEF17, ARID1B, ARID2, ARID5B, ARL13A, ARL13B, ARL8B, ARL9, ARMC5, ARSL, ASCC1, ASXL1, ATAD2B, ATF6, ATG2A, ATG4A, ATG4B, ATG9A, ATL3, ATN1, ATOSB, ATOX1, ATP13A2, ATP1A3, ATP1B3, ATP23, ATP2C1, ATP6V0B, ATP6V1E1, ATP6V1F, ATP6V1G1, ATP6V1H, ATRN, AUP1, AUTS2, B3GALT2, B4GALNT2, B4GALT7, BAHCC1, BCAM, BCAP29, BCAP31, BCKDHB, BCL10, BCL2, BCL2L1, BCL2L2, BCL2L2-PABPN1, BCL9, BECN1, BEST3, BICD2, BICRA, BLTP2, BNC2, BNIP2, BOD1, BPGM, BPNT2, BRAP, BRF2, BRK1, BRSK1, BTBD10, BTBD7, BTN2A1, BTRC, BUD23, C14orf93, C18orf21, C1GALT1, C1QL1, C1QL3, C22orf15, C22orf23, C2CD2L, C2CD5, C2orf66, C2orf72, C3, C3orf70, C4orf46, C5orf46, C8orf88, C9orf50, C9orf78, CA7, CADPS2, CALML6, CALU, CALY, CAMK2B, CAMK4, CASKIN1, CASP8, CASP8AP2, CAVIN3, CCDC107, CCDC12, CCDC47, CCDC62, CCDC68, CCDC71, CCDC8, CCDC89, CCDC91, CCDC97, CCDC9B, CCND1, CCNE1, CCR7, CD163L1, CD177, CD37, CD44, CDADC1, CDC16, CDC23, CDC42BPB, CDC42EP1, CDC50A, CDH11, CDH4, CDKAL1, CDKL1, CDKL5, CEBPZOS, CELF5, CELSR1, CENPC, CENPT, CEP162, CEP41, CEP57, CEP72, CEP78, CERS2, CERS5, CFAP298, CFAP96, CGGBP1, CGRRF1, CHCHD5, CHM, CHMP4B, CHMP5, CHPF2, CHRDL1, CHST12, CIAO1, CISH, CITED4, CLCN3, CLDN16, CLEC14A, CLPTM1, CLTB, CMAS, CMPK1, CNIH1, CNIH3, CNN2, CNTLN, COG1, COG4, COG6, COMMD2, COQ10B, COQ4, COX14, COX20, COXFA4L3, CPD, CPEB4, CPM, CPNE3, CPS1, CPTP, CPXM1, CRACR2A, CREB3, CREB3L4, CREBBP, CRYL1, CSF2, CSGALNACT2, CSNK1A1, CSNK1D, CSRNP2, CSRP2, CTBP2, CTDSP2, CTNNA1, CTSS, CTSZ, CXXC1, CYB561, CYB561A3, DAB1, DAD1, DBR1, DCHS2, DCLRE1A, DCLRE1C, DCTN6, DDA1, DDB1, DDRGK1, DDX19B, DERA, DESI1, DET1, DFFB, DGAT2, DGKA, DGKQ, DHRS4, DHRS4L2, DHX32, DKK2, DLG3, DLGAP4, DMC1, DNAAF1, DNAJB1, DNAJC16, DNAJC22, DNAJC3, DNAJC5, DNAJC6, DNAL1, DNASE1L1, DOCK11, DPAGT1, DPCD, DPH5, DPYSL3, DTNBP1, DUS3L, DUSP26, DYNC1LI2, DYNLT3, DYNLT4, DZIP1L, DZIP3, EAF1, ECM1, EDEM3, EDNRA, EFCAB5, EFCAB7, EFNB3, EGFL7, EHMT1, EIF3E, EIF4G3, ELF4, ELP1, ELP4, EMC3, EMC7, EME2, EML2, ENC1, ENGASE, EPC1, EPGN, EPHB4, EPHB6, EPOP, ERBIN, ERCC6L2, EREG, ERMN, ERN1, ERO1A, ERP44, ERVMER34-1, ETAA1, EXOC8, EXOSC8, EXT2, EYA2, F2R, FAAP24, FADS2, FAM111A, FAM133B, FAM162A, FAM174A, FAM177A1, FAM219A, FAM234B, FAM3A, FAM3C, FANCC, FANCF, FARS2, FBN2, FBXO17, FBXO43, FBXO9, FBXW11, FBXW5, FCHSD1, FERMT2, FGF2, FHL3, FICD, FIG4, FIZ1, FKBP2, FKRP, FLNA, FMR1, FNDC4, FOCAD, FOLR3, FREM3, FRMD8, FSCN1, FUNDC2, FUZ, FZD8, G3BP2, G6PD, GAD1, GALNT1, GALR2, GAMT, GARRE1, GBA1, GBE1, GCKR, GCNA, GDF11, GDI1, GDNF, GET1, GFER, GFPT1, GIPC3, GLA, GLB1, GLI4, GLTP, GM2A, GMCL1, GMDS, GMIP, GOLIM4, GPR157, GPR162, GPR176, GPR19, GPR68, GPSM2, GRIN2A, GRIPAP1, GRK4, GRTP1, GSTM4, GSTM5, GTF2H2, GTF2H2C, GUCY1B1, GYS1, H3-3A, H3C2, H3C3, H3C8, HAAO, HACE1, HADHB, HAGHL, HAPSTR1, HBEGF, HDAC4, HDAC7, HDDC2, HEATR6, HECW2, HELQ, HEPHL1, HIC1, HIPK3, HK2, HKDC1, HM13, HMCN1, HMCN2, HMG20A, HMGCL, HMGN4, HMSD, HNRNPDL, HOXA6, HRCT1, HS2ST1, HSDL1, HSF2, HTR2A, HYAL2, IBA57, ICE1, ICE2, IDH2, IFI16, IFNAR2, IFNGR1, IFNGR2, IFT52, IFT54, IFT81, IFT88, IGF2R, IKBKG, IL12A, IL18BP, IL1RAP, ILKAP, ILRUN, ING3, INPP1, INTS12, INTS7, IPO13, IRAK1BP1, IRAK2, IREB2, IRF2, IRS1, ISCA1, ISY1, ITFG2, ITGA3, ITGB5, JADE1, JADE3, JKAMP, KAT5, KAT6A, KAT7, KATNAL1, KATNIP, KAZALD1, KCNC3, KCNH6, KCNJ15, KCNJ8, KCTD3, KDM8, KHDC4, KIAA1549, KIAA1671, KIAA1958, KIAA2013, KIF1C, KIF3B, KLC1, KLF2, KRAS, KRT34, KRTAP2-3, KTN1, KY, LAMA2, LAMTOR2, LARP6, LASP1, LBR, LCE2A, LCTL, LDAH, LDB2, LEMD2, LEMD3, LENG1, LGALS8, LGALS9, LHX4, LIAS, LIG4, LIPE, LIX1L, LMLN, LPAR4, LPCAT2, LPIN2, LRP12, LRRC34, LRRC4B, LRRC61, LSM6, LSM7, LSM8, LSMEM1, LTO1, LYPD6, MAB21L1, MACROH2A2, MAFF, MAGI3, MAML1, MAMSTR, MAN1B1, MAN2A2, MAP10, MAP1LC3B2, MAP2K6, MAP3K14, MAP3K7, MAP4K2, MAPK9, MARCHF1, MARCHF5, MARCKS, MAT2B, MBOAT7, MBTPS2, MCFD2, MCOLN1, MCRIP2, MDK, MED12, MED13L, MED16, MED20, MEI1, MEIS1, MEOX1, METAP1D, METTL18, METTL21A, MEX3A, MEX3B, MFF, MFN2, MIA2, MICALL2, MID1, MIEF1, MIGA1, MIIP, MINAR1, MINPP1, MKS1, MLLT10, MLLT11, MMRN2, MN1, MOSPD2, MOV10, MRGPRX3, MRPL34, MRPL41, MRPS14, MRPS30, MRS2, MRTFB, MSL2, MT-CO3, MT-CYB, MT-ND2, MT-ND4, MT-ND4L, MT-ND5, MT1G, MT1M, MT2A, MT3, MTCL1, MTDH, MTFR1L, MTM1, MTMR4, MTPN, MUTYH, MXRA8, MYH2, MYLK2, MYNN, MYOZ2, N4BP2, NAA10, NAA16, NAA30, NAALAD2, NAALADL1, NADK, NALF1, NAPA, NAPRT, NCBP3, NCDN, NCF2, NCK2, NCKIPSD, NDRG1, NDUFA1, NDUFA3, NECAB1, NECAP1, NEIL2, NEMP2, NFE2L3, NFIA, NFKBIE, NFXL1, NFYB, NFYC, NGDN, NGRN, NHSL1, NID2, NIPA1, NIPA2, NIPSNAP2, NKIRAS1, NLE1, NME6, NMI, NMNAT2, NNT, NOD1, NOL3, NOMO1, NOMO2, NOSTRIN, NOX5, NPAS4, NPEPPS, NPLOC4, NPRL2, NPTN, NR1H3, NR2C2, NSD1, NSRP1, NSUN3, NT5C, NTHL1, NTN1, NUBPL, NUDCD3, NUDT11, NUDT13, NUDT19, NUDT22, NUMB, OAT, OAZ1, OAZ3, OCLN, OCRL, ODR4, OGG1, OLAH, OLFML3, OSBPL7, OST4, P2RX5, P4HA2, PABPC5, PACC1, PADI2, PAFAH1B2, PARD6A, PARD6B, PARN, PATZ1, PAXIP1, PAXX, PCDHGA6, PCDHGA9, PCF11, PCIF1, PCM1, PCMT1, PCNP, PCOLCE, PCYT1A, PDE12, PDE6D, PDHX, PDLIM4, PDPK1, PDS5B, PECAM1, PEMT, PEPD, PEX19, PEX7, PFKM, PGAP6, PHC1, PHETA1, PHF14, PI16, PIGG, PIK3C3, PIM2, PINK1, PITPNA, PJA2, PKDCC, PLA2G15, PLAT, PLD6, PLEKHA4, PLEKHB2, PLEKHG2, PLEKHG3, PLK3, PLOD1, PLOD2, PLP1, PLPP3, PLRG1, PLXNA3, PMM2, POC5, POFUT1, POFUT2, POGK, POGLUT1, POLN, POLRMT, POMGNT1, PPFIA1, PPFIBP1, PPIL2, PPP1R12C, PPP2CB, PPP2R2A, PPP2R5E, PPP3CC, PPP6R2, PPWD1, PRAF2, PRDM1, PRDM12, PRDM5, PRDM6, PRDX2, PRIMPOL, PRKCD, PROSER1, PROSER2, PRPF38B, PRPH2, PRR7, PRSS23, PSG1, PSG2, PSG6, PSMG2, PTBP2, PTDSS1, PTGER2, PTGIR, PTMS, PTN, PTPMT1, PTPN1, PTPN11, PTPRO, PTPRR, PTPRZ1, PUDP, PXK, QRSL1, R3HCC1, RAB11A, RAB11FIP5, RAB18, RAB21, RAB22A, RAB27A, RAB3A, RAB3B, RAB3IP, RAB42, RAB7A, RABGGTA, RABIF, RAD51D, RAI14, RALGDS, RANBP3, RAP2B, RASL11B, RBAK, RBBP4, RBFA, RBFOX2, RBM15B, RBM18, RBM23, RBMS3, RBMXL1, RCOR2, RDH16, RER1, RFXAP, RGMA, RGMB, RGPD8, RGS12, RHBDF2, RHNO1, RIBC2, RMDN3, RNASEH2B, RNF121, RNF138, RNF139, RNF144A, RNF181, RNF19B, RNF20, RNF224, ROR2, RORA, RPL21, RPL36A, RPL9, RPN1, RPS12, RPS9, RPUSD2, RRN3, RSBN1L, RTCA, RTL3, RUBCN, RUMY2, RUNDC1, RUNDC3B, S100A3, SACK1H, SAMD10, SAMD8, SAMTOR, SAT1, SAXO6, SBDS, SCAF1, SCAF8, SCAMP1, SCAMP3, SCARB1, SCD, SCLY, SCN3B, SCOC, SCYL1, SDCBP2, SDF2, SDHAF4, SEC11C, SEC24B, SEC24D, SELENOK, SELENOT, SENP2, SENP5, SENP7, SEPTIN4, SEPTIN6, SERPINE1, SERPINH1, SETD1B, SETD2, SETD3, SETD7, SETDB1, SETMAR, SF1, SF3A2, SFSWAP, SFXN2, SFXN4, SH2B2, SH3PXD2A, SHANK3, SHPRH, SHTN1, SIKE1, SIRPA, SIVA1, SKIC2, SKIDA1, SKP1, SKP2, SLC10A3, SLC12A6, SLC16A3, SLC20A1, SLC22A14, SLC25A20, SLC25A30, SLC25A39, SLC25A4, SLC25A43, SLC25A51, SLC27A4, SLC29A1, SLC2A13, SLC2A5, SLC2A8, SLC31A2, SLC33A2, SLC35E1, SLC35E4, SLC66A1, SLC6A13, SLC6A8, SLC9A1, SLCO3A1, SLFN11, SLFN13, SLU7, SMAD1, SMARCD1, SMARCE1, SMG7, SMG8, SMG9, SMIM13, SMIM26, SMIM3, SMO, SMURF2, SNCAIP, SNIP1, SNPH, SNRNP27, SNRNP70, SNX18, SNX25, SNX30, SOD2, SORBS3, SOWAHB, SOX11, SOX12, SP1, SPATA6, SPATA7, SPATS2L, SPCS1, SPECC1, SPG7, SPIN4, SPRED3, SPRYD3, SPTBN2, SPTLC3, SRBD1, SREK1, SRF, SRP14, SRPRB, SRR, SRRM3, SRSF10, SRSF5, SRSF6, SSR3, ST3GAL3, ST6GALNAC4, STAG1, STARD9, STC1, STK11IP, STK33, STN1, STUB1, STX16, STX4, SUCO, SUFU, SUSD6, SYT5, TAB1, TACR2, TADA1, TADA2B, TADA3, TAF13, TAF1C, TANGO2, TANGO6, TAOK2, TBC1D24, TBC1D32, TCF4, TCFL5, TCP11L1, TDRD3, TDRKH, TEAD1, TEAD2, TENT5B, TET1, TET2, TFAP2C, TFAP4, TGFB1I1, TGFBR3L, TGOLN2, THAP12, THEM5, THG1L, THOC1, THOC6, TIA1, TIGAR, TIGD2, TIPARP, TLCD1, TLL2, TM9SF1, TM9SF2, TM9SF3, TMCO1, TMCO6, TMED2, TMED3, TMED7, TMEM119, TMEM131, TMEM147, TMEM151A, TMEM167A, TMEM177, TMEM179B, TMEM18, TMEM200B, TMEM220, TMEM236, TMEM245, TMEM38B, TMEM41A, TMEM65, TMEM68, TMEM87B, TMEM92, TMPRSS7, TMTC3, TMTC4, TMX2, TNFRSF10D, TNFRSF19, TNFSF15, TNIP1, TNRC18, TNRC6A, TNRC6C, TNS2, TNS4, TOLLIP, TOM1, TOMM7, TOR1A, TOR1AIP2, TOR1B, TOR2A, TOR4A, TOX, TPM4, TRAF3, TRAK2, TRAPPC3, TRAPPC6B, TRDMT1, TREM1, TRIM23, TRIM24, TRIM29, TRIM8, TRIP6, TRMT5, TRO, TRPC3, TRPM8, TRPV2, TSEN34, TSHZ1, TSPAN1, TSPAN13, TSPAN18, TSPYL1, TSPYL2, TTC13, TTC7B, TTYH2, TULP3, TUSC2, TUT4, TWIST1, TXNDC11, UBA5, UBE2G2, UBE2I, UBE2Q1, UBE2W, UBE2Z, UBR3, UCHL3, UFM1, UIMC1, UPF3B, UPP1, UQCC2, UQCC3, URGCP, USP22, USP28, USP38, USP6NL, UTRN, UVRAG, VAT1L, VCF1, VKORC1, VPS18, VPS35L, VPS37A, VPS53, VSIG10, WARS2, WASF1, WASF2, WBP4, WDR26, WDR35, WDR44, WDR45B, WDR47, WDR70, WDR82, WWP1, XAB2, XDH, XIAP, XIRP1, XIRP2, XKR5, XYLT2, YJU2, ZBED5, ZBTB12, ZBTB24, ZBTB26, ZBTB43, ZBTB7A, ZC2HC1A, ZC3H3, ZC3H4, ZDHHC18, ZDHHC21, ZDHHC5, ZFAND2A, ZFHX4, ZFR, ZFYVE27, ZMYM4, ZNF140, ZNF180, ZNF184, ZNF214, ZNF22, ZNF239, ZNF268, ZNF273, ZNF28, ZNF280B, ZNF280D, ZNF3, ZNF311, ZNF329, ZNF33B, ZNF407, ZNF414, ZNF423, ZNF426, ZNF428, ZNF432, ZNF480, ZNF484, ZNF501, ZNF507, ZNF512, ZNF518A, ZNF519, ZNF551, ZNF552, ZNF586, ZNF587, ZNF597, ZNF610, ZNF618, ZNF619, ZNF660, ZNF678, ZNF691, ZNF692, ZNF695, ZNF711, ZNF726, ZNF74, ZNF782, ZNF791, ZNF816, ZNF830, ZNF875, ZNF93, ZNHIT1, ZRANB3, ZRSR2, ZSCAN23, ZYX

Column: media-2.xlsx-Replicative-Gene_human
Caption: single-cell level. We tested two senescence scoring methods44,45 and ten senescence-signature (SenSig) gene lists44,46–49 (**Extended Data File 2**)
Genes (1689): A1BG, ABCA2, ABCA3, ABHD15, ACAN, ACAT1, ACKR2, ACOT11, ACRV1, ACSF3, ACTB, ACTG1, ACTN4, ACYP2, ADAM17, ADAM28, ADAMTSL5, ADCY10, ADCY7, ADGRG1, ADGRG6, ADGRV1, ADH6, ADISSP, ADO, ADSL, AGAP6, AGO1, AGRN, AJM1, AK3, AK4, AK9, AKAP7, AKAP8L, ALDH16A1, ALDH1A2, ALG10, ALG2, ALG5, ALMS1, ALYREF, AMFR, AMMECR1L, AMOT, ANGEL1, ANKFN1, ANKRA2, ANKRD46, ANKRD50, ANLN, ANP32B, ANXA8L1, APBA2, APEX1, APOBEC3B, APOC1, APPL1, AQR, ARFIP1, ARHGAP11A, ARHGAP11B, ARHGAP19, ARHGAP21, ARHGDIB, ARHGDIG, ARHGEF37, ARHGEF39, ARHGEF4, ARID1B, ARID2, ARL1, ARL6IP1, ARL8A, ARMC6, ARRDC1, ARSG, ARSI, ARV1, ASF1B, ASH2L, ASMTL, ASPH, ASPM, ATAD1, ATAD5, ATG13, ATOH8, ATP11C, ATP13A1, ATP13A4, ATP1A3, ATP5MC2, ATP6AP1, ATP6AP2, ATP6V0A1, ATP6V0A4, ATP6V1A, ATXN7, AURKA, AURKB, B3GNT2, B3GNT5, B4GAT1, BACH1, BANF1, BARD1, BATF3, BBC3, BBLN, BCL2L2-PABPN1, BCLAF1, BCR, BCS1L, BECN1, BEST3, BET1, BHMT2, BIRC5, BLM, BLMH, BLOC1S2, BNIP2, BOLA1, BORA, BRAP, BRCA1, BRCA2, BRD8, BRD9, BRF2, BRIP1, BSDC1, BSG, BTBD2, BTN2A2, BUB1, BUB1B, BUD13, C11orf58, C18orf21, C18orf54, C19orf12, C19orf18, C19orf38, C1GALT1C1, C1QL3, C1orf122, C1orf216, C1orf52, C1orf53, C21orf58, C3orf62, C5, C5orf15, C7orf25, C8orf88, CAB39L, CACNA2D3, CACYBP, CAD, CALCOCO1, CALM3, CALML6, CAMK2N1, CAMKK2, CARHSP1, CASKIN1, CASP2, CASP6, CATSPERE, CBARP, CBR3, CBX2, CBX3, CBX4, CBX5, CC2D2A, CCAR2, CCDC138, CCDC148, CCDC18, CCDC34, CCDC59, CCDC62, CCHCR1, CCNA2, CCNB1, CCNB2, CCNDBP1, CCNE2, CCNF, CCP110, CCPG1, CCR10, CCSER2, CD320, CD46, CD55, CD63, CDC20, CDC25B, CDC25C, CDC37L1, CDC40, CDC42EP4, CDC45, CDC5L, CDC6, CDC7, CDCA2, CDCA3, CDCA4, CDCA5, CDCA7, CDCA8, CDH1, CDH13, CDH6, CDIN1, CDIPT, CDK1, CDK4, CDK5RAP2, CDKL4, CDKN1A, CDKN2C, CDKN3, CDT1, CDYL, CELF5, CENPA, CENPE, CENPF, CENPH, CENPI, CENPK, CENPM, CENPO, CENPP, CENPQ, CENPU, CENPW, CEP128, CEP135, CEP152, CEP192, CEP55, CEP57L1, CEP70, CEP72, CEP89, CERCAM, CFAP96, CGREF1, CGRRF1, CHAF1A, CHAF1B, CHEK1, CHIC2, CHID1, CHML, CHMP4B, CHP1, CHPF, CHST15, CHST7, CHTF18, CHTOP, CIP2A, CIT, CKAP2, CKAP2L, CKAP5, CKS1B, CKS2, CLCC1, CLDN1, CLDN16, CLDN23, CLN6, CLN8, CLSPN, CLSTN2, CMSS1, CMTM4, CNKSR3, CNOT2, CNRIP1, CNTF, CNTNAP3B, CNTRL, COL8A1, COLQ, COMMD4, COMMD6, COPG2, COQ2, COQ3, CORO1A, COX7A1, CPAP, CPM, CPNE4, CPNE8, CPSF6, CREB1, CREBL2, CRELD1, CRISPLD2, CRNKL1, CRYZ, CST3, CTBS, CTCF, CTNNAL1, CTSD, CTXN1, CWC22, CWC25, CXCL12, CYB561A3, CYB5D2, CYP26B1, CYSTM1, DAG1, DAGLB, DAP, DARS2, DBF4, DBF4B, DBNDD1, DCK, DCLRE1B, DCLRE1C, DCPS, DCST2, DCTN6, DCTPP1, DCUN1D1, DCUN1D3, DDB2, DDIAS, DDX11, DDX39A, DEAF1, DEDD2, DEGS1, DEK, DENND10, DEPDC1, DEPDC1B, DEPDC5, DERL1, DES, DHFR, DHRS1, DHRS12, DHRS7, DHX35, DHX37, DIS3L2, DISP1, DLGAP5, DLK2, DLX2, DNA2, DNAAF5, DNAAF8, DNAH3, DNAJB14, DNAJB9, DNAJC1, DNAJC17, DNAJC18, DNAJC3, DNAJC6, DNMBP, DNMT1, DNMT3B, DOCK6, DOCK8, DORIP1, DPF1, DPF2, DPH7, DPP7, DROSHA, DSCC1, DTL, DTYMK, DUOX1, DUSP26, DUSP28, DUSP3, DUSP4, DUSP8, DUT, DYNC2I2, DYRK1B, DZIP1, E2F2, E2F8, EBF3, EBLN2, EBPL, ECE1, ECI2, EDC3, EDNRB, EEF1A2, EEF2K, EGLN1, EHMT2, EID2, EIF2AK3, EIF3C, EIF3E, EIF4A2, EIF5AL1, ELAPOR1, ELOVL2, EMC10, EMD, EME1, EME2, EMILIN2, EML4, ENAH, ENGASE, ENO3, ENPEP, ENPP2, ENTPD4, ENTREP3, EP400, EPHB6, ERCC6L, ERFE, ERGIC1, ERGIC3, ERLEC1, ERMN, ERO1B, ERVMER34-1, ESCO2, ESPL1, ETV5, EVC, EVC2, EVI5, EVI5L, EWSR1, EXO1, EXOSC10, EXOSC9, EZH2, FABP2, FADS3, FAF1, FAIM, FAIM2, FAM111B, FAM114A1, FAM120B, FAM161A, FAM174B, FAM185A, FAM186A, FAM199X, FAM241B, FAM32A, FAM8A1, FANCA, FANCB, FANCD2, FANCG, FANCI, FANCL, FANCM, FARS2, FASTKD3, FBL, FBXL16, FBXL17, FBXL5, FBXL8, FBXO11, FBXO31, FBXO5, FBXW7, FCF1, FDXR, FEN1, FES, FGGY, FIGNL1, FIRRM, FKBP14, FKBP5, FLII, FLVCR2, FMNL2, FN3K, FNBP4, FNDC3B, FOLR1, FOXD4L1, FOXM1, FPGS, FREM3, FTO, FUS, FXR1, FYTTD1, G2E3, GABARAPL2, GABPB1, GAD1, GADD45A, GADD45GIP1, GALR2, GAR1, GAS2L3, GATB, GBX2, GCDH, GCFC2, GCNA, GDAP1, GDE1, GDF15, GDPD1, GEN1, GGCX, GGPS1, GGT5, GID4, GINM1, GINS1, GINS2, GINS3, GIPC3, GJA5, GJB5, GLE1, GLI2, GLI4, GLRB, GLRX5, GLT8D1, GLUL, GLYCTK, GMNN, GNPTG, GNS, GOLGA7, GOLM2, GORASP2, GPAM, GPAT2, GPBP1L1, GPN2, GPR107, GPR108, GPR137, GPR19, GRAMD2B, GRAMD4, GREB1L, GRIA2, GRIN2A, GRINA, GRK4, GSN, GSR, GTF2H2, GTF2H2C, GTF2H3, GTF3C3, GTSE1, GUF1, H2AC16, H2AC4, H2AX, H2AZ2, H2BC9, H3C2, H3C3, H3C8, HADH, HAGH, HAP1, HARS2, HASPIN, HAUS1, HAUS4, HAUS8, HCFC1, HDAC1, HELLS, HGSNAT, HHAT, HIBCH, HINT3, HIP1, HIRIP3, HJURP, HKDC1, HLA-A, HLA-B, HLA-C, HLA-DPB1, HLA-E, HLA-G, HMCN2, HMG20B, HMGB1, HMGB2, HMGB3, HMGN2, HMGXB4, HMMR, HMOX1, HNRNPA1, HNRNPA2B1, HNRNPA3, HNRNPD, HNRNPF, HNRNPH1, HNRNPH3, HNRNPK, HNRNPL, HNRNPLL, HNRNPM, HNRNPR, HNRNPU, HNRNPUL1, HNRNPUL2, HOXC4, HPS3, HS6ST1, HSBP1, HSD11B1L, HSD17B1, HSD17B12, HSD17B14, HSPA4L, HSPB8, HSPBP1, HTR1B, HYAL2, HYLS1, ICAM5, ID2, ID4, IDS, IER5L, IFITM10, IFNAR1, IFT122, IFT20, IFT25, IFT56, IGF2BP2, IGFBP5, IGFBP7, IGIP, IGSF8, IK, IKBKE, IL18, ILF3, INCENP, INHBB, INPP5D, INPP5E, INPP5F, INTS4, IPMK, IPO11, IPO9, IQGAP3, IQSEC2, IRF6, IRGQ, ISCA1, ITGB1BP2, ITGB3BP, ITPA, ITPR3, ITSN1, JAGN1, JAM3, JPT1, JRK, JTB, KATNIP, KCNAB2, KCTD10, KCTD11, KCTD14, KDM2A, KDM4B, KDSR, KHDRBS1, KIAA0232, KIAA1191, KIAA1958, KIF11, KIF14, KIF15, KIF16B, KIF18A, KIF18B, KIF20A, KIF20B, KIF22, KIF23, KIF24, KIF26B, KIF2C, KIF4A, KIFC1, KL, KLF12, KLF6, KLHDC1, KLHL13, KLHL28, KLHL36, KLHL7, KNL1, KNOP1, KNSTRN, KNTC1, KPNB1, KRT15, KRT17, KY, LANCL2, LANCL3, LARP7, LDLRAD4, LDOC1, LEKR1, LEMD3, LGMN, LIAS, LIMD2, LIN54, LIN9, LMBR1, LMBRD2, LMF1, LMNA, LMNB1, LMNB2, LMNTD2, LRATD2, LRP10, LRPAP1, LRRC40, LRRC4B, LRRC57, LRRC58, LRRCC1, LTAP1, LYPD5, LYRM1, LYSMD2, LZTR1, MAD2L1, MAFG, MAFK, MAGOH, MAML2, MAN2A1, MAN2B1, MANEAL, MAP1LC3B, MAP7D3, MAPRE3, MARCHF2, MARCHF7, MARCKSL1, MASTL, MATN2, MAX, MAZ, MBNL1, MBTPS1, MCF2L2, MCM10, MCM2, MCM3, MCM4, MCM5, MCM6, MCM7, MCRS1, MCUB, MDM2, MDN1, MED27, MEF2C, MEIS2, MELK, METTL15, METTL21A, METTL5, MFSD11, MGAT4B, MGST2, MIB2, MICA, MICOS10, MIIP, MIMS2, MINDY3, MIOS, MIS18A, MIS18BP1, MISO1, MKI67, MLLT1, MLST8, MMP15, MMP24OS, MMS22L, MND1, MNS1, MOAP1, MOB3C, MOGS, MPHOSPH9, MPP1, MROH1, MRPL1, MRPL11, MRPL22, MRPL23, MRPL28, MRPL34, MRPL45, MRPL9, MRPS18B, MRPS18C, MRPS27, MRPS31, MRPS9, MSH2, MSH3, MSH6, MSL3, MT1M, MTBP, MTERF1, MTFR2, MTHFD1, MTIF2, MUC13, MUL1, MUS81, MUTYH, MXD1, MXD3, MXRA7, MYB, MYBL2, MYH2, MYL12A, MYL5, MYL6B, MYLK4, MYO1H, MYO9A, MYOM1, MYPOP, MYRIP, MYSM1, MZF1, N4BP1, NAALADL1, NAP1L1, NAPA, NAPB, NASP, NAT9, NAV2, NAXD, NBL1, NCAPD2, NCAPG, NCAPG2, NCAPH, NCAPH2, NCBP1, NCOA6, NCOR1, NDC80, NDUFA10, NDUFA12, NDUFA9, NDUFAF8, NDUFV1, NECAB1, NEFH, NEIL3, NEK2, NEK3, NELFA, NELFE, NEU1, NEURL1B, NFE2L1, NFIB, NFIL3, NFKB2, NGRN, NHSL2, NID1, NIPBL, NIT2, NKIRAS2, NKTR, NLRC4, NLRP10, NME3, NMNAT1, NMRK1, NOAZFP, NOL8, NOL9, NONO, NOSTRIN, NPAS2, NPAS3, NPDC1, NPM1, NQO1, NR1D2, NR1H2, NRAS, NRBF2, NRM, NRXN1, NT5DC1, NTRK3, NUAK2, NUBP1, NUCKS1, NUDT1, NUDT21, NUDT9, NUF2, NUP107, NUP153, NUP155, NUP160, NUP214, NUP37, NUP54, NUP62, NUSAP1, OAS1, OAS2, OAZ3, OCIAD1, ODF2L, OIP5, OLFML2B, OPA3, OPRD1, OPTN, OR5B12, ORC1, ORC6, ORMDL1, ORMDL3, OSBP, OSBPL2, OST4, OSTM1, OVGP1, OXCT1, OXLD1, P3H3, PADI2, PADI3, PAF1, PAFAH1B3, PAK1, PAOX, PAPPA2, PARD6A, PARP1, PARPBP, PASK, PATL1, PAXBP1, PBK, PBRM1, PBX1, PBX3, PCBD1, PCBD2, PCCA, PCDH1, PCLAF, PCM1, PCMTD1, PCNP, PCSK1N, PDCL3, PDE3B, PDGFC, PDHA1, PDIA5, PDRG1, PDSS1, PEBP4, PECR, PEG10, PEMT, PER2, PFAS, PGBD4, PGM1, PGPEP1, PHF1, PHF19, PHF3, PHLDA3, PI16, PI4K2A, PI4KB, PIF1, PIGO, PIGV, PIMREG, PIP4K2A, PIP4K2B, PIP4P1, PITX2, PKMYT1, PLA2G12A, PLA2G4C, PLBD2, PLCB4, PLD3, PLEKHM1, PLK1, PLK4, PLPPR2, PLS3, PMM2, PMPCB, PNPO, POC1A, POGK, POGLUT3, POLA1, POLD3, POLDIP3, POLE, POLE2, POLE4, POLG2, POLQ, POLR1D, POLR1F, POLR1H, POLR2E, POLR3GL, POMT2, POP1, PORCN, POSTN, POT1, POU2F2, PPIH, PPIL3, PPIP5K2, PPP1CC, PPP1R12A, PPP1R16A, PPP1R36, PPP1R3F, PPP2R5B, PPP2R5E, PPP4R1, PPT1, PRC1, PRDX4, PRIM1, PRKCA, PRMT7, PRP4K, PRPF19, PRPF31, PRPF38A, PRPF6, PRPF8, PRPH2, PRR11, PRRX2, PRTFDC1, PRTG, PSAP, PSEN1, PSEN2, PSG11, PSIP1, PSKH1, PSMD10, PSRC1, PTBP1, PTCD3, PTDSS2, PTMA, PTPN2, PTPN4, PTPRJ, PTPRO, PTPRZ1, PTTG1, PWWP2B, PXMP2, QPCTL, QRICH1, QTGAL, RAB27A, RAB2B, RAB32, RAB33B, RAB40B, RAB4B, RAB5A, RAB6A, RAB6B, RAB8A, RABAC1, RACGAP1, RAD21, RAD51AP1, RAD54L, RASD2, RASSF7, RBBP7, RBFA, RBL1, RBM12, RBM14, RBM22, RBM26, RBM27, RBM3, RBM42, RBMX, RCBTB2, RCN1, RDH10, RDH16, REEP2, REEP3, REEP5, RELA, RETREG3, RETSAT, RFC3, RFC4, RFC5, RFX1, RGPD8, RGS14, RHBDD1, RHBDF1, RIC1, RIDA, RILPL1, RIOK3, RIT1, RMI1, RMI2, RNASEH2A, RNASET2, RNF10, RNF11, RNF111, RNF113A, RNF121, RNF13, RNF14, RNF144A, RNF144B, RNF212, RNF215, RNF224, RNF26, RNMT, RPIA, RPL26L1, RPL36A, RPL5, RPL9, RPN2, RPP30, RPS2, RPS7, RPSA, RPUSD3, RPUSD4, RRAS, RRM1, RRM2, RRM2B, RSPH3, RTN4RL2, RUMY1, RUNDC3B, RUSC2, RWDD1, RWDD2A, SACK1D, SACM1L, SAFB, SAMD11, SAMTOR, SAPCD2, SARAF, SART1, SART3, SASH1, SAXO6, SCAF4, SCAMP2, SCAMP4, SCARA3, SCLT1, SCML2, SCYL2, SDF4, SEC24D, SEC62, SELENOF, SELENOM, SEMA6B, SENP1, SEPTIN3, SEPTIN6, SERF2, SERGEF, SERINC3, SERPINB9, SESN2, SET, SEZ6L2, SF3A1, SF3B3, SFPQ, SFT2D1, SFXN4, SGCB, SGO1, SGO2, SH3GLB1, SHANK1, SHBG, SHCBP1, SHMT1, SIL1, SKA1, SKA2, SKA3, SLC11A2, SLC12A4, SLC15A4, SLC17A5, SLC1A1, SLC22A14, SLC22A17, SLC25A18, SLC25A24, SLC25A28, SLC25A45, SLC2A4RG, SLC2A6, SLC2A8, SLC30A5, SLC30A6, SLC30A7, SLC31A1, SLC33A1, SLC35A2, SLC35A3, SLC36A1, SLC39A13, SLC39A7, SLC39A9, SLC41A1, SLC41A2, SLC46A1, SLC4A11, SLC4A2, SLC50A1, SLC51B, SLC5A12, SLC6A13, SLC71A1, SLC71A2, SLC75A1, SLC7A6OS, SLC9A7, SLC9D1, SLCO2A1, SLF1, SLF2, SLTM, SLX4IP, SMAD3, SMAD6, SMAD9, SMARCAD1, SMARCB1, SMARCC1, SMARCD2, SMC2, SMC3, SMC4, SMC6, SMCHD1, SMG5, SMPD4, SMU1, SNAI1, SNAI2, SNF8, SNRNP200, SNRPA, SNRPB2, SNRPE, SNRPF, SNRPN, SNW1, SNX19, SNX29, SNX5, SOCS2, SOWAHB, SOX13, SOX8, SPA17, SPAG17, SPAG5, SPAG9, SPATA18, SPATA2L, SPC24, SPC25, SPECC1L, SPESP1, SPIN1, SPINT2, SPMAP2L, SPOP, SPOUT1, SPPL2A, SPR, SPRYD7, SPTLC2, SREK1, SRRM3, SRRT, SRSF1, SRSF2, SRSF3, SSH1, SSR4, ST7L, STAMBP, STAP2, STARD8, STARD9, STIL, STMN1, STRBP, STRN3, STX16, STXBP1, SUCLG1, SUCLG2, SUMO2, SUMO3, SUPT20H, SUPT4H1, SUV39H1, SYDE1, SYNE2, SYNGR2, SYS1, SYT17, SYT3, SYT5, SYVN1, SZRD1, TACC3, TACO1, TACR1, TAF1B, TAF1D, TAF5L, TAF6, TAF9B, TAMM41, TAP1, TAPBP, TAPT1, TARBP2, TARDBP, TAS2R10, TATDN1, TAX1BP1, TBC1D13, TBC1D20, TBC1D8B, TBC1D9B, TBCD, TCEANC2, TCERG1, TCF12, TCF19, TCHP, TCOF1, TEAD4, TEC, TEDC1, TEDC2, TELO2, TENM3, TERF2IP, TESMIN, TEX2, TFAP2E, TGFBR3L, TGFBRAP1, TGM1, THADA, THAP2, THOC1, THOC2, THOC7, THPO, THRAP3, THTPA, TIAM2, TICRR, TIGD6, TIMELESS, TIPE1, TJP2, TJP3, TK1, TLCD1, TLL2, TM2D1, TM7SF2, TM7SF3, TM9SF2, TM9SF4, TMBIM1, TMBIM6, TMC7, TMCC1, TMCO4, TMED10, TMED4, TMED7, TMEM115, TMEM129, TMEM164, TMEM165, TMEM167B, TMEM17, TMEM170B, TMEM182, TMEM184B, TMEM185B, TMEM198, TMEM217, TMEM219, TMEM230, TMEM236, TMEM259, TMEM263, TMEM267, TMEM39A, TMEM39B, TMEM41B, TMEM59, TMEM62, TMEM63B, TMEM9B, TMOD3, TMPO, TMSB10, TMSB15A, TNFAIP1, TNFRSF10B, TNFRSF10C, TNFRSF13C, TNFSF18, TNKS2, TOMM22, TOP1MT, TOP2A, TOP2B, TOPBP1, TOR1AIP1, TP53I13, TPBG, TPCN1, TPGS2, TPH2, TPP2, TPRG1L, TPX2, TRA2B, TRAIP, TRAPPC13, TRERF1, TRIM28, TRIM29, TRIM33, TRIM59, TRIM6, TRIP13, TRMT9B, TROAP, TRPM2, TSC22D1, TSHZ2, TSLIG3B, TSPAN3, TSPAN7, TSPYL1, TTC19, TTC27, TTC3, TTC9, TTF2, TTI1, TTK, TUBA1B, TUBB, TUBB3, TUBG2, TVP23B, TWIST1, TXK, U2AF1, UBAC2, UBAP2L, UBC, UBE2C, UBE2F, UBE2I, UBE2T, UBE4B, UBFD1, UBL3, UBR5, UBTF, UBXN4, UHRF1, UHRF2, ULBP1, UNC119B, UNC13B, UNC50, UPF2, UPF3B, UQCC3, URGCP, USP1, USP20, USP24, USP33, USP48, USP53, UTP14C, VAMP2, VANGL1, VAPB, VEGFD, VIRMA, VKORC1L1, VN1R1, VOPP1, VPS16, VPS52, VRK1, WBP1L, WDCP, WDHD1, WDR4, WDR45, WDR45B, WDR62, WDR76, WDR91, WHR1, WIPI2, WNT9A, XPNPEP2, XPO1, XPO4, XRCC2, XXYLT1, YAF2, YIF1A, YIPF3, YIPF4, YIPF6, YTHDC1, ZBTB2, ZBTB24, ZBTB46, ZBTB47, ZBTB7B, ZC2HC1C, ZC3H11A, ZC3H18, ZC3HAV1, ZC3HC1, ZDHHC14, ZDHHC24, ZDHHC9, ZER1, ZFAND2A, ZFP69, ZFTRAF1, ZGRF1, ZMIZ2, ZNF100, ZNF136, ZNF14, ZNF2, ZNF214, ZNF234, ZNF251, ZNF280B, ZNF280C, ZNF285, ZNF300, ZNF347, ZNF354A, ZNF354C, ZNF37A, ZNF385A, ZNF423, ZNF440, ZNF45, ZNF468, ZNF503, ZNF536, ZNF550, ZNF563, ZNF566, ZNF570, ZNF582, ZNF654, ZNF667, ZNF668, ZNF691, ZNF726, ZNF74, ZNF777, ZNF787, ZNF79, ZNF790, ZNF816, ZNF891, ZNFX1, ZRSR2, ZSWIM4, ZWILCH, ZWINT, ZYG11A
